Paper: PMC12858680
Source: Rummagene, which extracts columns of genes from supplementary tables. Genes are given as human symbols even where the study used another organism, and not in the table's order.

Column: 18_2025_6070_MOESM2_ESM.docx-1-Target
Genes (9): IL6 KLF4 MRC1 CD74 HLA-DRA CD86 CD80 PRC1 IL10
